Paper: PMC3546388
Gene lists read by software from the paper's tables and supplementary files (Rummagene). Names were converted to human gene symbols, whatever the organism studied; row order is not kept.

Column: his0061-1089-SD1.doc-1-Unnamed_0; his0061-1089-SD1.doc-2-Unnamed_0; his0061-1089-SD1.doc-3-Unnamed_0
Caption: grade or stage of disease were found between patients who had different clinical outcomes (**Table S1**)
Genes (5): ALCAM, CD44, CDKN2A, PARP1, PROM1
